Source: Rummagene, which extracts columns of genes from supplementary tables. Genes are given as human symbols even where the study used another organism, and not in the table's order.

Genes (6): MT-CO2, CCL11, LCN2, CXCL12, CX3CL1, MUC4
Column: biomolecules-13-00097.nxml--Gene_Symbol
Caption: the identified enriched networks and for their known biological link to the enriched genes (**Table 3**)  Transbronchial biopsies with chronic rejection vs. acute rejection: crucial genes related to inflammatory and regulatory signaturesLog2 Fold ChangeCCL11LCN2MT-CO2SCARA-3CX3CL1CXCL12MUC4

Paper: PMC9856133
